Gene lists read by software from the paper's tables and supplementary files (Rummagene). Names were converted to human gene symbols, whatever the organism studied; row order is not kept.

Genes (11): RPS13 RPS15 RPS16 RPS17 RPS18 RPS19 RPS20 RPS21 RPS23 RPS24 RPS25
Column: ieu071.nxml--Code
Caption: belong to the Adriatic Sea drainage basin (S15–S25) in Kosovo ( Fig. 1 ; **Table 1**)  Locality data for the 13 sampling stationsS13S14S15S16S17S18S19S20S21S22S23S24S25

Paper: PMC5657902
